Source: Rummagene, which extracts columns of genes from supplementary tables. Genes are given as human symbols even where the study used another organism, and not in the table's order.

Genes (2427): A1BG, ABCA2, ABCA7, ABCC10, ABCD4, ABCE1, ABCF1, ABCG1, ABHD14A, ABHD14B, ABHD8, ABI3, ABRACL, ACAA2, ACACA, ACADVL, ACAP1, ACAP2, ACBD4, ACCS, ACKR1, ACOT8, ACSL3, ACSL5, ACSS3, ACTR2, ACTR6, ACVR1, ACY3, ADAM8, ADAMTS1, ADAMTS4, ADAR, ADAT3, ADCY5, ADCY6, ADCYAP1R1, ADD2, ADI1, ADIPOR2, ADK, ADM2, ADO, ADORA1, ADRA2A, ADRA2C, AEBP1, AFF4, AFG3L2, AGAP6, AGBL5, AGFG1, AGPAT2, AGR2, AHCYL1, AHR, AIF1, AIMP1, AIMP2, AKAP1, AKAP12, AKAP14, AKAP19, AKAP8, AKIRIN1, AKR7A2, ALDH18A1, ALDH1B1, ALDH2, ALDH3B2, ALDOC, ALG14, ALKAL2, ALKBH3, ALOX5, ALPP, AMDHD2, AMT, ANAPC11, ANAPC15, ANAPC2, ANG, ANKRD17, ANKRD65, ANKRD9, ANKS3, ANKZF1, ANTXR1, ANTXR2, ANXA1, ANXA2, AP1AR, AP1B1, AP1G1, AP1M2, AP2B1, AP2S1, AP3D1, AP3S1, AP4B1, APBA3, APBB1, APBB1IP, APCDD1, APEX1, APLP2, APOBEC3B, APOBEC4, APOC1, APOE, APOL1, APP, APPBP2, APRT, AQP1, AQP3, AQP5, ARFIP1, ARFRP1, ARHGAP17, ARHGAP25, ARHGAP26, ARHGAP29, ARHGAP30, ARHGAP35, ARHGAP9, ARHGDIB, ARHGEF12, ARHGEF16, ARID1B, ARL6IP5, ARMC3, ARMCX1, ARMCX2, ARMCX3, ARNT2, ARPC1B, ARRDC1, ARRDC4, ARSA, ARTN, ASAH1, ASAP1, ASAP2, ASAP3, ASB6, ASB8, ASH1L, ASNSD1, ATAD3A, ATAT1, ATF2, ATF7IP, ATG12, ATOX1, ATP11A, ATP2C2, ATP5F1A, ATP5F1D, ATP5IF1, ATP5MC1, ATP5MC2, ATP5MC3, ATP5MK, ATP5PB, ATP5PD, ATP6V0E1, ATP6V1F, ATP6V1G1, AURKA, AVEN, AXL, B3GNT3, B4GALNT3, B4GALT5, B9D1, B9D2, BACE2, BAD, BAIAP2L2, BATF, BAX, BBC3, BBS2, BCAP29, BCAR1, BCAS3, BCL11A, BCL2, BCL2L15, BCLAF1, BCR, BECN1, BEX4, BGN, BICDL2, BIK, BLNK, BLOC1S1, BLOC1S6, BLVRB, BMPR1B, BMPR2, BOC, BOK, BOLA1, BORCS7, BRCC3, BRD3, BRD4, BRI3, BRI3BP, BSDC1, BSPRY, BST2, BTN2A1, BUB1B, BUD31, BZW1, C11orf24, C12orf57, C14orf132, C18orf32, C19orf18, C19orf53, C1GALT1C1, C1QBP, C1QL1, C1QTNF1, C1QTNF6, C1orf226, C1orf35, C1orf87, C22orf15, C2orf81, C4orf46, C6, C6orf118, C7orf57, C8orf33, C8orf82, C9orf152, CAAP1, CABCOCO1, CACNG4, CACUL1, CAD, CADPS2, CALCOCO1, CALM2, CALM3, CAMK2N1, CAMKK2, CANX, CAPN7, CAPRIN1, CAPS, CAPSL, CAPZA1, CARD16, CASKIN2, CASP3, CASP7, CAT, CATIP, CAVIN1, CAVIN3, CBLB, CBLC, CBLL1, CBR1, CBR4, CBS, CBX3, CCAR1, CCDC125, CCDC14, CCDC24, CCDC28A, CCDC40, CCDC59, CCDC6, CCDC74B, CCDC78, CCDC8, CCDC85B, CCDC9, CCL19, CCL20, CCL5, CCNA1, CCNA2, CCNB1, CCNB2, CCND1, CCNF, CCNG2, CCNI, CCNL1, CCNT2, CCT2, CCT4, CCT6A, CCT8, CD14, CD151, CD164, CD2, CD27, CD37, CD4, CD44, CD48, CD53, CD55, CD6, CD63, CD68, CD74, CD8A, CD9, CDC16, CDC25B, CDC27, CDC42, CDC42BPG, CDC42EP1, CDC42EP5, CDC50B, CDC5L, CDC6, CDCA4, CDCA5, CDCA7, CDCA7L, CDCA8, CDCP1, CDH1, CDH2, CDH3, CDHR3, CDIP1, CDK1, CDK10, CDK18, CDK4, CDK5RAP2, CDKN1A, CDKN1B, CDV3, CDYL, CEACAM1, CEACAM21, CEMIP2, CENPB, CEP83, CERK, CERKL, CERS4, CFAP100, CFAP107, CFAP141, CFAP144, CFAP161, CFAP251, CFAP263, CFAP276, CFAP410, CFAP43, CFAP45, CFAP52, CFAP53, CFAP65, CFAP73, CFAP77, CFAP90, CFDP1, CGN, CHAF1A, CHCHD1, CHCHD2, CHCHD6, CHD3, CHD6, CHD7, CHERP, CHFR, CHI3L1, CHIC2, CHID1, CHMP1A, CHMP2A, CHMP7, CHPF2, CHRDL1, CHST10, CHST12, CHST3, CHSY1, CIAO3, CIART, CIBAR1, CIBAR2, CIMAP1B, CIMAP3, CIMIP1, CIMIP2B, CIPC, CIRSR, CISD1, CISD3, CISH, CITED4, CKB, CLCC1, CLCN7, CLDN10, CLDN16, CLDN3, CLDN6, CLDN7, CLDN9, CLEC11A, CLEC2B, CLINT1, CLIP2, CLK3, CLSTN3, CLTA, CLU, CLUL1, CMTM7, CMTM8, CNDP2, CNIH1, CNN2, CNOT1, CNOT8, CNPY2, CNRIP1, COA7, COASY, COL27A1, COMMD8, COPE, COPS2, COPS4, COPS9, COQ5, COQ8B, COQ9, CORO1A, CORO1C, CORO7, COX14, COX4I1, COX5A, COX5B, COX6A1, COX6C, COX7A1, COX7B, COX8A, CPAMD8, CPM, CPNE2, CPPED1, CPSF4, CPTP, CRABP1, CRABP2, CRACR2B, CRAT, CRB3, CREB3L1, CREBBP, CRIP2, CRNKL1, CSDE1, CSF1R, CSNK1A1, CSNK1E, CST3, CST6, CSTB, CSTF2, CSTF2T, CTBP2, CTCFL, CTNNA1, CTNNB1, CTNNBIP1, CTSB, CTSF, CTSH, CTXN1, CUL2, CUL4B, CWC22, CWC27, CXCL12, CXCL13, CXCL17, CXCL9, CXXC1, CXXC5, CYB561, CYB561D2, CYB5D2, CYBA, CYBC1, CYP27A1, CYP2D6, CYP4B1, CYP4F11, CYSTM1, CYTH4, CYTIP, CZIB, DAAM1, DAB2IP, DACT2, DACT3, DARS2, DBI, DBNDD1, DCAF1, DCHS1, DCTN4, DCUN1D4, DCXR, DDAH1, DDB2, DDOST, DDT, DDX21, DDX23, DDX6, DECR2, DEGS2, DELE1, DENND6B, DENR, DEPDC1B, DEPTOR, DESI1, DGAT1, DGLUCY, DHCR24, DHRS12, DHRS4L2, DHRS7, DHRS7B, DHX15, DHX9, DIDO1, DIMT1, DIPK2B, DKK4, DLG4, DLGAP3, DLGAP5, DLX5, DLX6, DMTN, DNAAF11, DNAI1, DNAI2, DNAI3, DNAJA3, DNAJB12, DNAJC14, DNAJC15, DNAJC2, DNAJC3, DNAJC4, DNALI1, DNMBP, DNMT3A, DOK3, DOK5, DOT1L, DPH5, DPM1, DPM3, DPP7, DPP9, DPY30, DR1, DRAM1, DRC1, DRC10, DRC2, DRC3, DRG2, DSC2, DSCC1, DSG2, DUS1L, DUSP16, DVL3, DYDC2, DYNC1H1, DYNC1I2, DYNC1LI1, DYNC1LI2, DYNC2I2, DYNLL2, DYNLRB1, DYNLRB2, DYNLT1, DYNLT4, DYRK1A, DYRK2, DZIP1L, E2F1, EAF1, EAF2, EBP, EBPL, ECHDC1, ECHDC2, ECHS1, ECI1, ECSCR, EDC4, EDEM3, EDF1, EED, EEF1B2, EEF1E1, EEF2, EEF2K, EFCAB10, EGFR, EGLN1, EGLN3, EGR2, EHD4, EHF, EHMT1, EIF1AD, EIF2AK2, EIF2D, EIF2S1, EIF2S3, EIF3A, EIF3F, EIF3M, EIF4A1, EIF4B, EIF4E2, EIF4G1, EIF4G2, EIF4H, EIF5B, ELAPOR1, ELF1, ELMO3, ELOB, ELOF1, ELOVL5, ELP3, EMC9, EMID1, EMILIN1, EML1, EML2, EML3, EMP1, EMP3, EMX2, ENG, ENKD1, ENKUR, ENOPH1, ENOSF1, ENPP4, ENTPD2, ENTPD3, ENTPD4, EPB41L2, EPC2, EPCAM, EPDR1, EPHA1, EPHA4, EPHB4, EPOP, EPOR, EPS15, EPS8, EPS8L3, ERBB4, ERCC5, ERGIC1, ERLIN1, ERLIN2, ERMN, ERP29, ERP44, ESD, ESPL1, ESR1, ESRP1, ESYT1, ETF1, ETFA, ETHE1, ETS2, EVA1B, EVI2B, EVL, EXD3, EXO1, EXOC1, EXOC4, EXOSC3, EXOSC8, EXTL2, EYA2, EZR, FA2H, FAAH, FAAP100, FAAP20, FABP6, FADS2, FAIM2, FAM110B, FAM110C, FAM114A1, FAM149A, FAM167B, FAM168B, FAM171A1, FAM171A2, FAM181A, FAM216B, FAM3A, FAM50B, FAM81B, FANCD2, FANCG, FANCI, FANK1, FARP1, FASTK, FASTKD4, FAU, FBF1, FBLN5, FBN2, FBP1, FBXL15, FBXL3, FBXL5, FBXL7, FBXO4, FBXO44, FBXW2, FBXW4, FBXW9, FEM1B, FERMT2, FERMT3, FES, FGD1, FGFR1, FGFR1OP2, FHAD1, FHL1, FIP1L1, FIS1, FKBP1C, FKBP3, FKBP4, FLT3LG, FMO2, FN3K, FNBP1, FOCAD, FOLR2, FOXA2, FOXC1, FOXJ1, FOXM1, FOXN4, FOXO3, FOXS1, FRAS1, FSD1, FSTL1, FUT2, FUT3, FUT6, FXR2, FXYD3, FXYD6, G3BP2, GAA, GABARAP, GABARAPL2, GADD45B, GADD45GIP1, GALE, GALK1, GALNT10, GALNT12, GALNT16, GALNT18, GALNT3, GAMT, GART, GAS1, GAS6, GAS7, GATAD2B, GCHFR, GCN1, GFER, GGCT, GGT5, GGT6, GHDC, GHITM, GID8, GIMAP4, GIMAP5, GINS1, GINS4, GJA1, GLDC, GLIS2, GLO1, GLUD2, GLYR1, GMFB, GNA11, GNA13, GNAI3, GNG2, GNL3L, GNS, GOLGA4, GOLGA8A, GOLT1B, GPBP1L1, GPCPD1, GPER1, GPKOW, GPN2, GPNMB, GPR137, GPR35, GPRC5C, GPS2, GPSM2, GPX4, GPX7, GRAP, GRB2, GRHL2, GRIA2, GRIK5, GRIN2D, GRIPAP1, GRK2, GSDMB, GSTA1, GSTA3, GSTK1, GSTM4, GSTO1, GSTO2, GSTT1, GTF2A1, GTF2A2, GTF2F1, GTF2I, GTF3A, GTF3C6, GTSE1, GYPC, GZMA, GZMB, GZMK, GZMM, H2AC6, H2AC8, H2AJ, H2AX, H2AZ1, H3-3A, H4C5, HAAO, HACD3, HADH, HAPLN3, HAT1, HBP1, HCCS, HCFC1R1, HDAC6, HDHD3, HEATR1, HECA, HENMT1, HERC5, HERPUD1, HES4, HES6, HEXIM2, HID1, HIF1A, HIF3A, HIGD2A, HINT3, HIP1, HKDC1, HLA-A, HLA-B, HLA-DQB1, HLA-DRA, HLA-DRB1, HLA-E, HLA-F, HMGB1, HMGCL, HMGCS1, HMGN2, HMGN3, HMGXB3, HMOX1, HMOX2, HNMT, HNRNPA0, HNRNPA1, HNRNPAB, HNRNPF, HNRNPK, HNRNPLL, HNRNPM, HNRNPR, HOATZ, HOMER2, HOMER3, HOXA10, HOXA9, HOXB3, HOXB4, HOXB5, HOXB6, HOXB7, HOXB9, HPCAL1, HPS1, HPS6, HS2ST1, HSBP1, HSBP1L1, HSD17B4, HSD3B7, HSDL2, HSH2D, HSPA14, HSPB1, HSPE1, HTRA1, HUNK, HYAL2, HYOU1, IAH1, IARS1, IARS2, ICA1, ICAM2, ICAM3, ID1, ID3, IDE, IDNK, IER3IP1, IFI27, IFI27L1, IFI27L2, IFI30, IFIH1, IFITM1, IFITM2, IFITM3, IFT122, IFT140, IFT25, IFT27, IFT46, IGF1R, IGF2, IGF2BP2, IGFBP4, IGFBP7, IGFBPL1, IGLL5, IHH, IL10RA, IL18BP, IL20RA, IL6ST, ILDR1, ILF3, IMMP1L, IMPACT, INAFM1, INCENP, INO80B, INO80E, INPP5D, INTS1, INTS15, IP6K2, IPO8, IQCK, IQGAP1, IRF2BP2, IRF6, ISG20, ISG20L2, ISOC1, IST1, ITCH, ITGA11, ITGA5, ITGAX, ITGB1, ITGB3BP, ITGB7, ITPK1, ITPR3, IWS1, JAG2, JDP2, JKAMP, JOSD1, JOSD2, JSRP1, JUP, KAT5, KBTBD6, KCNAB2, KCNC3, KCNE1, KCNK6, KCNQ1, KCTD1, KCTD12, KCTD14, KCTD15, KCTD20, KDF1, KDM1A, KDM2A, KDM3B, KDSR, KGD4, KHDRBS3, KIDINS220, KIF11, KIF12, KIF19, KIF1A, KIF20A, KIF23, KIF2A, KIF2C, KIF5B, KIFBP, KIFC1, KLC3, KLF5, KLHDC7A, KLHL24, KLHL9, KLK11, KLK5, KLK8, KPNA2, KPTN, KRCC1, KRT18, KRT19, KRT7, KRT8, KRTCAP2, KRTCAP3, KTN1, KYAT3, L1CAM, LAD1, LAGE3, LAMA5, LAMC2, LAMTOR3, LAMTOR4, LANCL1, LARGE1, LAS1L, LBH, LCK, LCMT1, LCN2, LCP2, LDAF1, LDAH, LDB1, LDHA, LDHB, LDLRAD3, LDLRAP1, LEF1, LENG8, LENG9, LEPROTL1, LGALS2, LGALS9, LGR5, LHFPL6, LIAT1, LIG1, LIMD2, LIMS2, LINGO1, LIPA, LLGL2, LMBR1L, LMCD1, LMO1, LOC102724971, LONP1, LOXL1, LPCAT1, LRFN4, LRG1, LRMDA, LRP10, LRRC18, LRRC26, LRRC42, LRRC45, LRRC46, LRRC61, LRRC75B, LRRC8D, LRRN1, LRRN4CL, LSR, LST1, LTB, LTBP1, LTBR, LXN, LY6G6C, LYPD6B, LYPLA1, LYPLAL1, LYRM1, M6PR, MAB21L4, MACROD1, MACROD2, MACROH2A2, MAD2L1, MAF, MAGED1, MAGEH1, MAGIX, MAGT1, MAL, MAML1, MAMSTR, MAN1A1, MAN2B1, MAP1LC3A, MAP2K4, MAPK3, MAPKAP1, MAPKAPK5, MARCKS, MARCKSL1, MAT2B, MAVS, MAZ, MBP, MCAT, MCC, MCM2, MCM3, MCM5, MCM6, MCMBP, MDH2, MECR, MED11, MED13L, MED14, MED25, MED4, MEIS1, MEPCE, MESD, METTL1, METTL25B, METTL26, MFAP1, MFAP2, MFAP4, MFAP5, MFN2, MFSD6L, MGAT4A, MGST2, MICAL2, MICB, MICOS10, MICOS13, MICU2, MIDEAS, MIIP, MIMS2, MINPP1, MIPEP, MIS12, MKRN1, MKRN2OS, MLEC, MLF1, MLH1, MLKL, MLLT11, MLLT6, MLPH, MMADHC, MMGT1, MMP14, MMP2, MMRN2, MMS19, MNX1, MOCS2, MON1B, MORN5, MOSPD3, MOXD1, MPDU1, MPEG1, MPND, MPST, MPV17, MPV17L2, MPZL2, MRC2, MRGBP, MRGPRF, MROH6, MRPL13, MRPL19, MRPL2, MRPL23, MRPL35, MRPL36, MRPL39, MRPL41, MRPL50, MRPL52, MRPL54, MRPL57, MRPS31, MRPS34, MRPS35, MRRF, MS4A6A, MSANTD3, MSC, MSRA, MSRB3, MST1R, MSX1, MT1E, MT2A, MTCH2, MTDH, MTIF3, MTMR14, MTMR2, MTUS1, MUC1, MUC5B, MUL1, MUS81, MVD, MVP, MX2, MXD4, MXI1, MXRA5, MXRA7, MYADM, MYBPC2, MYC, MYDGF, MYH14, MYH7B, MYH9, MYO1F, MYO5B, MYOF, MZF1, MZT1, MZT2B, NAA10, NAA15, NAA38, NAA40, NAGA, NAGK, NAGLU, NANS, NAPRT, NARS1, NASP, NBL1, NBN, NCAPG2, NCAPH, NCF4, NCK1, NCK2, NCKAP1, NCMAP, NCOA6, NCOR2, NDN, NDRG1, NDRG4, NDST1, NDUFA10, NDUFA11, NDUFA13, NDUFA2, NDUFA3, NDUFA5, NDUFA6, NDUFAF1, NDUFAF3, NDUFB1, NDUFB7, NDUFS2, NDUFS4, NDUFS5, NDUFS7, NDUFS8, NDUFV1, NECTIN2, NECTIN3, NECTIN4, NEIL1, NEIL2, NEK11, NEMP1, NENF, NEO1, NF2, NFIA, NFIC, NGRN, NIBAN2, NICOL1, NIFK, NINJ1, NIPA2, NISCH, NKAIN4, NKD1, NKG7, NLGN4X, NLRX1, NME3, NME4, NNMT, NNT, NOB1, NOL3, NOL7, NOLC1, NONO, NOP14, NOP53, NOP56, NOP9, NOSIP, NOTCH2, NOTUM, NOXA1, NPEPPS, NPM1, NPW, NQO2, NR1H2, NR2C2AP, NR2F2, NRAS, NRCAM, NRM, NSD2, NSF, NSMCE1, NSUN5, NT5DC2, NT5E, NUBP2, NUCLEOLIN, NUDC, NUDT14, NUDT2, NUDT21, NUDT22, NUDT8, NUMB, NUP107, NUP153, NUP160, NUP210, NVL, NXNL2, OAS1, OAZ1, ODAD1, OFD1, OGDH, OGDHL, OGFOD3, OGN, OLFM2, OLFML3, OMA1, OPTN, ORC4, ORMDL2, OS9, OSBPL5, OSR2, OSTC, OSTF1, OVGP1, OXA1L, P2RX4, P2RY11, P3H4, P4HA2, PACC1, PACRG, PACSIN3, PAIP2, PALMD, PANX1, PAQR6, PARD6A, PARK7, PARP1, PARP12, PARP4, PARVA, PAWR, PAX8, PBDC1, PBLD, PBRM1, PCK1, PCM1, PCNP, PCNX3, PCP2, PCSK1N, PCYT2, PDCD1, PDCD10, PDCD2, PDCL, PDE9A, PDIA3, PDIA6, PDK2, PDLIM1, PDLIM4, PDXDC1, PDXK, PEBP1, PEMT, PERP, PET100, PEX11G, PEX6, PFN2, PGAM1, PGAM5, PGK1, PGLS, PGR, PHC2, PHF10, PHF11, PHF6, PHGDH, PHKG2, PHPT1, PHYHD1, PHYHIPL, PI4K2B, PIAS2, PIAS3, PIERCE1, PIEZO1, PIF1, PIGR, PIGS, PIGY, PIGZ, PIK3CB, PIK3R4, PIMREG, PINK1, PIP4K2C, PJA1, PKHD1L1, PKMYT1, PKN2, PKP3, PLA2G6, PLBD2, PLCB2, PLEK, PLEK2, PLEKHB1, PLEKHG6, PLEKHH3, PLEKHO2, PLEKHS1, PLK4, PLOD2, PLOD3, PLP2, PLPP2, PLS3, PLXDC2, PLXNA1, PLXNB1, PMVK, PNISR, PNOC, PNPLA4, POC1A, POC1B, POFUT4, POGLUT3, POLE4, POLR1D, POLR2B, POLR2F, POLR2I, POLR3C, POLR3K, POLRMT, POMP, POMT1, PORCN, POSTN, PPIC, PPIG, PPIL4, PPIL6, PPL, PPM1H, PPM1M, PPP1CB, PPP1CC, PPP1R13L, PPP1R15B, PPP1R16A, PPP1R18, PPP1R1B, PPP1R26, PPP1R7, PPP2R2C, PPP3CA, PPP3R1, PPP4C, PPP4R2, PPP4R3B, PPP5C, PPP6R2, PPRC1, PRAF2, PRAME, PRC1, PRDX2, PRELID1, PREPL, PRF1, PRIM1, PRKAA1, PRKAR1A, PRKCQ, PRKCSH, PRKCZ, PRKD2, PRKD3, PRMT1, PRMT5, PRMT6, PRNP, PRPS1, PRR11, PRR12, PRRC1, PRRC2B, PRRG2, PRRX2, PRSS12, PRSS23, PRSS8, PSAT1, PSMA5, PSMA7, PSMB10, PSMC6, PSMD10, PSMD13, PSMD7, PSME4, PSPC1, PTEN, PTGES2, PTGIS, PTPMT1, PTPN11, PTPN23, PTPN3, PTPN7, PTPRCAP, PTPRK, PTPRM, PTPRS, PTPRU, PTRH2, PUSL1, PWWP2B, PXMP2, PYCARD, PYCR1, PYCR3, QPCT, QRICH1, QTMAN, R3HCC1, R3HDM4, RAB11A, RAB11B, RAB11FIP2, RAB11FIP3, RAB11FIP4, RAB17, RAB1A, RAB20, RAB24, RAB25, RAB34, RAB36, RAB3GAP1, RAB6A, RABAC1, RABGGTB, RAC1, RAC2, RACGAP1, RACK1, RAD51, RAD51AP1, RAD54L, RAD9A, RAI2, RALBP1, RALGAPB, RAN, RANBP3, RANBP9, RARA, RASAL1, RASD1, RASGEF1A, RASSF1, RASSF2, RASSF7, RB1, RBBP4, RBIS, RBL2, RBM12, RBM14, RBM23, RBM24, RBM47, RBM8A, RBMXL1, RCN2, RDH11, RECQL5, REEP2, REPS1, RETSAT, REXO4, RFC5, RFLNB, RGL3, RGS1, RGS2, RGS5, RHBDD3, RHBDL1, RHEX, RHOD, RHOG, RILPL2, RIMOC1, RIPK3, RIPOR1, RNASE6, RNASEH2A, RNASEH2B, RNASET2, RND3, RNF113A, RNF126, RNF130, RNF135, RNF138, RNF145, RNF19B, RNF207, RNF212, RNF216, RNF40, RNF44, RNF7, RNMT, RNPEPL1, RNPS1, ROMO1, ROPN1L, RORC, RPE, RPL11, RPL13, RPL13A, RPL14, RPL18, RPL22, RPL22L1, RPL23A, RPL24, RPL26, RPL26L1, RPL27, RPL27A, RPL29, RPL3, RPL31, RPL34, RPL36, RPL36AL, RPL5, RPL6, RPL7A, RPLP0, RPLP1, RPP25L, RPS11, RPS13, RPS14, RPS15, RPS19BP1, RPS20, RPS23, RPS24, RPS25, RPS3, RPS3A, RPS4X, RPS5, RPS6, RPS7, RPS8, RPS9, RPSA, RPSA2, RPTOR, RPUSD1, RRAD, RRAGA, RRAS, RSL1D1, RSL24D1, RSPH14, RSRP1, RTCA, RTL6, RTL8A, RTN2, RTN4, RTN4R, RTP4, RTRAF, RUNX2, RUSF1, RUVBL2, S100A1, S100A16, SAC3D1, SACK1D, SACK1E, SALL2, SAMM50, SAP130, SAP18, SAPCD2, SAR1A, SART3, SASH3, SAT1, SAT2, SAXO4, SBSPON, SCAF11, SCARA3, SCARF2, SCD5, SCGB1D2, SCGB2A1, SCNN1A, SCNN1B, SCNN1G, SCP2, SCRN2, SCYL1, SCYL2, SDC3, SDCBP, SDE2, SDHAF3, SDHD, SDSL, SEC11A, SEC23IP, SEC24D, SEC31A, SEC61B, SEC61G, SELENON, SELENOW, SELL, SELPLG, SEMA3B, SENP3, SERF2, SERINC2, SERPINA1, SERPINA4, SERPINA6, SERPINB6, SERPING1, SERTAD2, SETD5, SETD7, SETMAR, SEZ6L2, SF3A1, SF3B3, SFPQ, SFRP1, SFRP4, SFXN3, SGSM3, SH2B1, SH2B2, SH2D2A, SH2D3C, SH2D4A, SH3BGR, SH3BGRL, SH3BGRL3, SH3BP1, SH3BP4, SH3GL1, SH3GLB1, SHARPIN, SIDT1, SIKE1, SIL1, SIN3B, SIRPG, SIRT6, SIX5, SKA3, SKAP1, SKIL, SLA, SLAMF7, SLC16A3, SLC16A9, SLC19A1, SLC22A17, SLC25A14, SLC25A24, SLC25A29, SLC25A5, SLC29A2, SLC2A6, SLC30A2, SLC31A1, SLC34A2, SLC35A2, SLC35A3, SLC35A4, SLC35D2, SLC35E1, SLC37A1, SLC39A3, SLC39A6, SLC40A1, SLC41A3, SLC44A2, SLC44A3, SLC44A4, SLC47A1, SLC5A1, SLC5A3, SLC6A12, SLC6A9, SLC71A1, SLC7A1, SLC7A5, SLC7A8, SLC8A1, SLC8B1, SLFN13, SLFN5, SLIT2, SLK, SLPI, SLX9, SMAGP, SMARCA2, SMARCAD1, SMARCC1, SMARCC2, SMARCD1, SMDT1, SMG7, SMG9, SMIM11, SMIM20, SMIM24, SMIM29, SMNDC1, SMO, SMPDL3B, SNAI2, SND1, SNRNP25, SNRNP40, SNRNP70, SNTN, SNX14, SNX19, SNX7, SOAT1, SORBS1, SORBS2, SORBS3, SOX17, SOX18, SPAG8, SPARCL1, SPART, SPAST, SPATS2L, SPCS3, SPDEF, SPEF1, SPIN1, SPINT1, SPINT2, SPIRE1, SPIRE2, SPMIP6, SPON1, SPRYD3, SPSB1, SPSB2, SPTLC1, SRARP, SREBF2, SRF, SRGAP1, SRGAP3, SRP19, SRP9, SRPK2, SRPK3, SRPX, SRPX2, SRSF1, SRSF10, SRSF11, SRSF3, SRSF7, SS18L2, SSB, SSNA1, SSR4, ST14, ST6GALNAC4, STAB1, STAG1, STAG2, STAP2, STAT3, STAT6, STC1, STEAP1, STEAP3, STK24, STOML3, STRADB, STRN3, STT3A, STUB1, STX10, STX12, STX19, STX4, STXBP2, STXBP3, STXBP6, STYXL1, SUCLA2, SUCLG2, SUDS3, SUGT1, SURF6, SUSD4, SUV39H2, SYNCRIP, SYNE4, SYNGR1, SYNGR3, SYT11, SYT13, SYT17, SYTL1, TAB1, TACO1, TAF11, TAF15, TAF1D, TAF2, TAF9, TAFA5, TAOK2, TAPBP, TAPBPL, TASOR2, TAX1BP3, TBC1D22A, TBC1D8, TBX2, TCEA1, TCEAL3, TCEAL8, TCEAL9, TCF4, TCF7L1, TCIRG1, TCTN1, TDRKH, TDRP, TEKT2, TENT2, TENT5B, TES, TESC, TEX264, TFAM, TFB2M, TFCP2, TFCP2L1, TFEB, TFPT, TGFB1, TGIF2, TGOLN2, THADA, THBS3, THEM6, THEMIS2, THNSL2, THOC2, THOC7, THOP1, THRAP3, THSD4, THYN1, TIAL1, TIMM13, TIMM9, TIMP1, TIMP2, TINF2, TIPE2, TJP1, TJP3, TLCD1, TLE1, TLE2, TLE5, TLNRD1, TM7SF3, TM9SF2, TMA16, TMC4, TMC5, TMC8, TMCC3, TMCO1, TMCO4, TMED2, TMED5, TMEM100, TMEM101, TMEM119, TMEM121, TMEM123, TMEM126A, TMEM126B, TMEM129, TMEM139, TMEM141, TMEM160, TMEM164, TMEM165, TMEM176A, TMEM184A, TMEM184C, TMEM185B, TMEM200A, TMEM204, TMEM209, TMEM216, TMEM222, TMEM248, TMEM250, TMEM254, TMEM259, TMEM263, TMEM33, TMEM37, TMEM41B, TMEM45B, TMEM50A, TMEM52, TMEM53, TMEM59, TMEM79, TMEM88, TMOD3, TMPRSS13, TMPRSS3, TMPRSS4, TMSB15A, TNFRSF10B, TNFRSF14, TNFRSF19, TNFRSF1A, TNFRSF1B, TNFRSF4, TNIP1, TNK1, TNNT1, TNPO2, TNRC18, TNS2, TOM1, TOP2B, TOR2A, TOR4A, TOX4, TP53, TPBG, TPGS1, TPM4, TPP2, TPPP3, TPRN, TPT1, TRAF7, TRAFD1, TRAM1, TRAPPC1, TRAPPC12, TRAPPC2, TREX1, TRIAP1, TRIB2, TRIM25, TRIM37, TRIM4, TRIM44, TRIO, TRMT10C, TRMT6, TRMT61A, TROAP, TRPC4AP, TRPM2, TRPM4, TRPT1, TRRAP, TSEN54, TSKU, TSLIG3B, TSNARE1, TSNAXIP1, TSPAN1, TSPAN12, TSPAN13, TSPAN15, TSPAN7, TSPAN8, TSPAN9, TSPO, TSPYL4, TSPYL5, TSR3, TSSC4, TST, TTC19, TTC29, TTC3, TTC9, TTK, TTLL10, TUBA1A, TUBA1B, TUBA1C, TUBB6, TUBG1, TUBGCP6, TUSC1, TUSC3, TWIST1, TWIST2, TXNDC17, TXNDC9, TYMP, U2SURP, UBA3, UBA6, UBA7, UBB, UBE2A, UBE2D1, UBE2D2, UBE2E3, UBE2L6, UBE2N, UBE2Q1, UBFD1, UBLCP1, UBN1, UBQLN2, UBR4, UBTD2, UBXN1, UBXN11, UBXN2B, UBXN4, UBXN6, UCHL1, UCP2, UGGT1, UHRF1, UHRF2, UPK1B, UPP1, UQCC5, UQCR10, UQCRH, UROD, USO1, USP40, USP5, USP54, USP9X, UTP11, UTP25, UXT, VAC14, VAMP8, VANGL2, VAPB, VAV1, VAV2, VAV3, VCAN, VCF2, VDAC1, VEZT, VGLL1, VGLL4, VHL, VKORC1, VMAC, VOPP1, VPS26A, VPS28, VPS35, VPS35L, VPS37B, VSIG10, VSIR, VWA1, VWA3A, VWA3B, VWF, WAPL, WAS, WASF2, WASL, WBP11, WDFY1, WDR26, WDR27, WDR38, WDR41, WDR83, WDR86, WDTC1, WEE1, WFDC2, WIPF1, WIPI2, WIZ, WNT2, WWC1, WWP1, WWTR1, XAF1, XG, XPNPEP1, XPO1, XRCC3, XRCC5, XRN2, XYLT2, YAP1, YBX1, YBX2, YEATS4, YIPF5, YLPM1, YME1L1, YWHAQ, YWHAZ, ZAP70, ZBBX, ZBTB1, ZBTB35, ZBTB38, ZBTB44, ZBTB7A, ZC3HAV1, ZDHHC1, ZDHHC16, ZDHHC24, ZDHHC8, ZDHHC9, ZFAND5, ZFHX3, ZFP64, ZMYM3, ZMYND12, ZNF135, ZNF24, ZNF251, ZNF32, ZNF33A, ZNF33B, ZNF444, ZNF474, ZNF516, ZNF517, ZNF561, ZNF580, ZNF608, ZNF644, ZNF664, ZNF688, ZNF704, ZNF706, ZNF740, ZNF750, ZNF770, ZNF777, ZNF853, ZNFX1, ZSCAN9, ZSWIM7, ZW10, ZWINT
Column: 12859_2019_2654_MOESM2_ESM.xlsx-distribution_UCEC-mRNAs

Paper: PMC6367773 (part 3 of 3)
